Gene lists read by software from the paper's tables and supplementary files (Rummagene). Names were converted to human gene symbols, whatever the organism studied; row order is not kept.

Genes (15): ABI3BP, C13orf46, CADPS2, DRD5, DYSF, EIF4E3, HLA-DQB1, ITGB4, LILRA6, MSR1, PDLIM4, RTL5, SRSF6, STRN3, TENM2
Column: 12864_2025_Article_12165.nxml-Table_1-Gene

Genes (10): APBB2, CHIT1, CRTC1, MTUS1, NPHP3, NRM, SYNE4, TPM2, TSSK6, TTC21A
Column: 12864_2025_Article_12165.nxml-Table_2-Gene

Paper: PMC12577112
